Source: Rummagene, which extracts columns of genes from supplementary tables. Genes are given as human symbols even where the study used another organism, and not in the table's order.

Genes (38): APOBEC3D, ATF3, CD27, CD3G, CEACAM1, CHIC1, CRIP1, CX3CR1, DENND11, DHRS9, FITM2, FKBP1A, GBP2, GIMAP5, HBEGF, IL7R, IRF1, KCNA3, KLRB1, LRRN3, MEI1, NOG, PAQR8, RBM12B, SAP30, SERTAD1, SESN3, STX11, TAP1, TSHZ2, TTC3, XPO4, ZNF512, ZNF540, ZNF614, ZNF662, ZNF671, ZNF709
Column: v1.xml-Table_2-Gene_symbol

Paper: PMC4990072
